Source: Rummagene, which extracts columns of genes from supplementary tables. Genes are given as human symbols even where the study used another organism, and not in the table's order.

Genes (1766): FXYD5 CCDC88A IRAG2 ASMTL AFF1 HIF1A GLIPR1 AASS KDM5D SEC11A PTPRC PIK3IP1 HNRNPR RPL17-C18orf32 ATP5F1C DELE1 R3HDM1 VPS13B MS4A7 PLGLB2 NBPF26 CSF2RA OFD1 ANXA5 SERPINB6 DOK2 PPT1 ATF7IP ARRDC2 BTN2A1 RNF111 HLA-G GBP1 RHOT2 FERMT3 ATXN3 USP3 RTEL1 DAGLB TNFAIP3 GRHPR DIAPH2 HPX ACAP2 HEATR5B MEAF6 CLINT1 ALAS1 RSU1 HM13 ARPC2 TPCN1 CD1E SIPA1L1 TBC1D23 CFHR2 LGALS1 ALDH3A2 NDUFAF5 RPAIN PRSS2 IFRD1 SRSF2 ARL16 CCT4 MSR1 FPR1 ZSWIM7 LAP3 CTBS PHPT1 CDC26 RPIA NPL CENATAC DBI NFX1 SLC3A2 YWHAZ ATP5PB CD44 SLC35F6 TSLIG1 ADK CTSS GDF9 AHNAK BPTF RNF181 TAX1BP1 SSH2 CHCHD7 PIH1D1 FNBP1 CFAP298-TCP10L NBPF10 CALHM2 ATAD2B JMJD1C MRPL11 CD300A CLEC4E PHF20L1 SUPT20H DDX6 MPP1 AOAH SAMD9L TAOK3 USP9X FCGR2A PLTP REL CELF2 GUSB LHFPL3 PLA2G4C MATR3 HSPA8 DBNL TRAM1 PABPC4 ACP5 MRPL55 NASP POLG BUD31 FKBP1A MPV17 KLHL6 FAM120AOS ACADM GPBP1 YTHDC2 DENND4B NARS1 STAT1 FGGY DPM1 MRPS18C UFD1 DECR1 RASSF4 BEST1 MGST2 DEK SLC16A3 RPL10 GOLGA4 PHF21A TLR8 GPCPD1 GK BAZ2B VSIG4 CSF3R PHF20 SCLT1 ZNF638 PCED1B LY86 SCPEP1 YTHDF2 TFPI TIPARP SCO2 MRPS16 MX2 ATP6V0B SNX10 CD1D MEF2C DUT NFYC PARK7 CSPP1 FOXN3 SPP1 TRIM33 DENR PTCD1 ARPC1B FBXL5 TCERG1 PARP14 ELF1 RNF135 CMKLR1 RNF19A SRPK2 TNRC6B SIGLEC10 HPS1 DRICH1 UBC GLA PCYT2 BTN3A2 NDUFA12 ZFP36 LPCAT2 NOP58 HLA-DRB1 VAMP5 TLR2 NOP56 HACD4 CAMLG KHK HNRNPD AGFG1 MFSD1 ARAP1 BDP1 DMAC1 ZNHIT3 UBE3A LIPA HNRNPH1 TNFSF10 PCMT1 MBNL3 AKAP9 FGD2 HCK ZNF518A CPNE1 UBE2L3 S100A8 ANKRD12 SLC15A3 APOM CLEC2D NME3 RAP1B CD58 RBMS1 HEATR6 SYNJ2BP-COX16 PSMC6 PQBP1 ADH1A IFITM3 CREB1 POLR2J3 RHOC SRP19 SAT2 CES1 SMIM30 PCM1 GOLM2 PLAC8 SAP30BP ANKRD36 CD86 LYRM4 HSPD1 PIAS2 COX5A TBXAS1 ANKRD36C SPTLC1 HLA-F DHRS4 LY6E PLAUR POU2F2 NEMF SAFB2 TET2 NSL1 HNRNPAB CHD1 GPX4 CHTOP CCL20 RIPOR2 TOR1AIP2 FUOM PARP8 CD47 PARP2 PTMA LMNA NME1-NME2 CEP57 PTGR1 TIMP1 MAN2C1 SPATA1 DNAJA1 CASP1 ITGAX GSTM4 IP6K2 IRAK4 ATF6B SH3BGRL TCEAL9 HAAO SEPTIN2 PARP11 IFI27 ATP5MC2 NQO1 RNF213 ABHD3 UBE2D3 PSMA1 HNRNPA1 EMILIN2 PSMB3 ITIH4 ABCA6 ASPH COMMD7 RMDN1 RPS9 CCL4L2 COMMD4 SHISA5 RGN CD163 C1QA GON4L C4BPB GBA1 KIF13B RPP30 WSB1 IDI1 FDPS LST1 MORF4L2 PFDN1 KMT2E NBL1 CDC42SE2 HMGXB4 UVRAG KXD1 ZNF331 IRF2 ALG13 TCF7L2 ALG8 RERE SPDYE3 RPL30 ADSL RPS21 KIN SLC7A6OS MYOF CHIC1 CFHR3 HERC1 PRCP TENT2 NPIPB13 NHP2 NCOA4 SHPRH PCGF5 ERCC1 PATL2 DNM2 UPF3A ZMYM6 SERPINF1 ARB2A LYN TMEM176B ADAM28 DMXL2 TIAM1 COPE BRD8 FGD4 KLF6 RPL3 NDUFA3 ACAA1 RPLP2 NPIPB3 BANF1 FYRD1 CCNK ST3GAL6 RGS1 MRPL18 ASGR1 DCXR PUM1 APBB3 FTH1 PLA2G7 MAP3K20 RAB10 TTR CYTH1 AP1G2 RBP4 AMPD2 BIRC6 RCOR3 LRIF1 RAC1 RCN3 HNRNPK RASA4B LILRB1 SPIDR DDX17 PEDS1-UBE2V1 DDX3X AKR7A3 SLC66A3 RSRC1 KLRC1 SCP2 SRGN PAQR3 ZNF562 SNU13 LSM14A VPS29 CALCRL ZNF106 TBC1D28 LPP ZDHHC17 RAB5IF HDGFL3 RPL21 SLAMF7 LUC7L SREK1 NAPA DNAJC19 LRRFIP2 SELENOF EIF4E2 TFEC CENPX SMIM29 HSD17B4 NDUFB8 P2RX4 TENT4B ARHGDIB FIBP PRMT2 APH1B GSTO1 SOCS4 REV3L MMAB FSAF1 RPL14 MYL12A SSBP1 TSPO RBM17 LRRFIP1 MILR1 RAB9A EMC4 LEPR VPS35 RABL2B GTF2IRD2 SLFN12 UBXN2B GRN ITSN2 CNBP CIRBP CTSL PTS SDCCAG8 MANBA NAA38 CNTRL GLUL CD59 MS4A4E NR4A3 FMO5 SH3TC1 NAMPT CLEC4A FUS LTAP1 MAGOH SELENOK SLC25A26 GMNN C1D ZMYND8 S100A16 RBM3 ARIH2 TRAPPC9 ARL5A RASGEF1B OAZ2 SLAMF8 FTSJ1 CCDC18 HADHB NECTIN2 ALKBH2 TNFRSF1B HSPH1 EIF5A RHOQ TCF25 ATR MCRIP2 RAB1A EIF4H ACP1 MIF4GD MFF WASHC3 SLC9A9 PCMTD1 UAP1 HSD17B7 NME6 TUG1 TNFSF13B RBIS TM2D3 TXNL4B HLA-DQA1 MCCC2 USP16 RPL28 MRTFA STAG2 PRKAR1A CYP2C9 VDAC1 CCNH NDUFA8 ATP5MK GABARAPL1 CDK2AP2 MAT2B SETD2 LAT2 NR3C1 EEF1AKMT2 COMMD8 CLEC6A ARRDC3 DNAAF1 ADRM1 SGK1 IL1R2 EIF5B DMTF1 ACIN1 CDCA7L LBHD1 CCDC90B PHYH KLRD1 UGT1A4 NDUFB6 CLU BID UBA52 MARK3 ARHGAP18 LUC7L3 HLA-DQB1 AP2M1 CD74 DUSP6 TFDP2 MTSS1 CDK11B HPR GLB1 XIAP ADA2 THRAP3 SLC7A7 ASH1L MAD1L1 FIS1 CDC37 PDZD11 IRF5 PHF11 MRPL9 YIPF1 HSP90AB1 CLK1 SRSF5 GOLGA2 S100A4 EPAS1 CFHR1 CRYZ HGD FAM111A NCOR1 GAPT VAPA ZBTB20 SFSWAP ASGR2 LY75-CD302 NIPBL TFG AIMP1 FXYD6 LARP7 LILRB4 EMP3 SNRPA1 ORM2 ELMO1 GBP2 TMEM59 EIF3L NUMB CD46 GC ARPC3 MED4 CEBPB CROT NRP1 BTF3L4 DYNLRB1 ANKHD1 GTF3C6 LILRA6 STRAP NDRG2 EIF3A HLA-B RESF1 PRRC2C ADGRE2 EPSTI1 STK4 CYRIB FAM204A SVIL CREM RANBP1 CSNK1A1 BCCIP DAP3 CHKA ADAM15 FRMD4A COA1 ACADVL IFI44 ZNF143 SERPINC1 ETFA MRPL32 PBX3 CD37 NBPF9 LILRA2 CATSPER1 PSMB8 XRN1 SMN2 DHRS4L2 JOSD2 SNRPG TMEM126B SERPINB9 HLA-DPB1 NABP1 TNFRSF14 ZC3H13 ALB CPM ZNF33A KARS1 P4HA1 PLB1 DUSP1 CMTM7 UBA7 BMP8A TTC3 PLEKHB2 TMEM230 UBB CTSC ITGB2 TMSB4X TTC33 CD99 AIF1 SPI1 IL32 ZMYM2 EIF1 LSM1 SDAD1 RGL4 PNKP GPNMB HNRNPM CCDC57 DNAAF2 EZH1 INSIG1 RBM5 SERP1 MRPL33 LARP4 BACH1 SRSF7 SMG6 CES2 ATM C1orf162 LAPTM5 SAMSN1 ANKRD36B TNFSF13 RPS6 MLKL NFU1 WAC TNFAIP2 LTA4H ALOX15B ARHGAP21 HNRNPH3 TMSB10 ZBED11 MICAL1 ZC3H15 SLC1A3 RNASE1 PCID2 AP1B1 MAP4 KCNMA1 MACF1 PFKFB3 SLC50A1 ENTPD1 AZI2 BAAT DNAJC1 YTHDC1 BCL2A1 SLC35E3 SLC37A2 SHTN1 CLEC10A ATF3 HMGB1 RAB5C RBM47 MTDH PDCD2 NGLY1 SF3B2 HECTD1 THBS1 PSAP BTAF1 NQO2 ELOC KCTD2 DRAM2 PARL DEFB115 WASHC4 DYNC1I2 RANBP2 ORMDL1 STX16 MTCH1 ZNF511-PRAP1 MAPKAPK5 HNRNPDL NAA16 DDX39A HNRNPF USP33 SRA1 METTL23 SNAPIN WIPI2 RO60 SDR39U1 RACK1 MIS18BP1 CFH PTPN2 DGLUCY TLK1 GLRX SEC61G ANXA2 EVI5 BLOC1S6 UBE2A PPP1R7 ZFP14 PACSIN2 LILRB3 CAPG ABHD12 CD84 RBM42 RABGGTB VRK3 TREH ZCCHC7 DPYD ZCCHC10 SP140L SHARPIN YJU2B GNAL PON1 MARCHF7 SOD2 RBM39 TRAPPC2L EIF4G1 SNAPC5 SUGP2 EPB41L3 RALY NLRP1 PPP4R3A CYP3A7 DPY30 MGST3 TRNAU1AP NOL8 LYZ NAP1L4 PSMA5 ENY2 SLC31A2 HMGN3 SNX20 KLF3 RPS3 COPS7A TMEM14B UBAC2 GMFG ADPGK LBP CEP170 SHMT1 KCNMB1 UTY RNASEH2B RRBP1 CARS2 C2orf42 RARS2 NBPF12 DUSP22 NLRP3 CAMTA1 HSD17B6 AHSG HNRNPC USP9Y ZFAND5 TOP1 GIT2 ABCB9 CYP4A11 AP2S1 TACC1 RPS5 TMEM106C NAAA MAP1LC3B NPC2 SCAPER CKLF APOA1 OSBPL8 BECN1 POLR1D PPIG U2AF1L4 CYP2D6 LY96 PRDM1 SMARCB1 TMEM50A PAK1 HIPK3 C9 CFLAR IRF8 TRPT1 JAK2 PPIL3 SLTM UGT1A5 NT5C3A HSP90AA1 EIF4B KLF2 FOXN2 CEP83 HLA-DOA EMC6 SNRPB2 HINT1 TRPS1 RNF144B LRRC75A NCOA1 NMRAL1 ANKRD10 NR2C2 HNRNPA3 LRRC37A3 SERF2 TMIGD3 TMEM126A CDH23 CDKN1A BNIP2 SLC11A1 ZNF800 SPDYE8 SBNO1 ASAH2B EIF3M GNL3 ANAPC13 HDLBP BCAS2 MRPL47 PITPNB TTC17 BCL6 ERP29 IL1RAP TMBIM4 FCGR3A TMEM170A AAMDC PDS5B UFC1 CUTA FTL ESAM BUB3 TF ATRAID NEDD9 RBX1 PCBD1 SRSF4 HSPA9 SERINC1 LONP2 SLC20A1 PMAIP1 CUL5 MS4A4A SDCBP COX6B1 BLVRA ZMAT5 TPD52L2 ARHGAP12 AUP1 LAMTOR4 MTX1 GPSM3 NT5C SLC25A13 ELOB CALHM6 STAT3 NEK1 RWDD1 IRF7 PHACTR2 DHRSX RGS19 RIPK2 YPEL5 CLK3 PSME3IP1 IMMT CLDND1 HSPBAP1 CIITA CD55 SLC2A9 EIF3B CHCHD3 SYNGR2 CCDC66 LILRB5 SP100 IL18BP LIMS1 RNF130 RPL31 UTS2 SELENOP TREM2 ZNG1A ITGB1BP1 UCHL5 CD33 KRCC1 APOC2 CCNL1 MTHFS FNDC3A OS9 KRIT1 PPCS MKNK1 GLMP MYD88 LILRB2 POC1B PUF60 ABI1 NDUFS5 ABCF1 CIAO2A IGSF23 BIN1 CCDC91 DHPS PFDN5 PIP5K1B APOO ACSM2A U2SURP MAP3K8 UBE2E2 NCBP1 NDUFB9 SNRNP48 TNS1 IVNS1ABP MTMR14 SUMF1 NUCKS1 ETNK2 MRRF YIPF4 AVPI1 ATRX GUK1 DUS2 NUCB2 HLA-DRA UQCRC2 ARG1 RSRC2 SELENBP1 CD300C STAU1 APBB1IP PPP1CA DPEP2 DOCK10 TCF12 BAG6 SFPQ ATP2B1 LUZP1 CGGBP1 EWSR1 SNX29 AZIN1 SHC1 NAP1L1 PRPF40A SRGAP2B OSM TFRC GNG5 PICALM ACER3 APLP2 MYL6 JAML LGMN BABAM2 PTP4A2 TEX30 CARMIL1 PARVG MS4A6A THTPA TIMM17B NBN STX11 RBBP6 CCS CD1B USP4 SDF2 PRR13 NKTR ECI2 FYB1 CMC1 WASHC2A C1orf52 HSD17B14 SLC25A39 ECHDC2 BRD2 TREM1 PTPRE CCNDBP1 LAMTOR2 GOSR1 CDC42 SIGLEC9 TXNRD1 UTRN GSTA2 GADD45B ADH1B NFKB2 FCGR1A ARRB1 CD1C FAM177A1 PARP6 CALU MGLL TRMT13 SETD5 CHLSN SIRAL1 PRXL2A PSMB9 SAMHD1 SESN1 LPIN2 SENP7 MEF2A SMARCD3 HLA-E PNPLA8 KCTD7 CHMP3 MYO1F PDCD6 MPZL1 ICE2 PYM1 CAP1 TRA2A SRSF11 METTL17 ORM1 TBC1D1 HLA-C PSTPIP2 PHYKPL EFCAB14 HDAC8 CLEC12A ZNF217 EXOSC8 APOC3 TRIM38 VEZT POLB NSMCE2 HPD AFTPH SPPL2A PRKAG2 UPP1 SMIM19 SNRPB PEMT KCNAB2 ANAPC15 GAS7 TATDN3 RER1 TMEM205 VPREB1 PRXL2C TYROBP RILPL2 RBM25 SMURF2 MTF2 SLC38A2 TIMM8B REPS1 GTF3A ARL10 CD53 ANXA1 USP8 SUGT1 EPC1 RPL41 GRK3 ZRANB2 CYP3A5 PPP2R5C RNF19B BCLAF1 FN1 TGFBI HDDC2 SLC35A4 FLII RPS16 RNF149 ARL4A EIF6 MDM4 PLSCR1 AFF4 AREG SKA2 C1orf54 XPO4 PER1 LYPLAL1 PNRC1 SPARCL1 RBPJ NFKBIA CRYL1 PSMC2 CYP3A4 RBMX CDC27 DNAJC2 THYN1 SH3BGRL3 ADGRE5 MRPL24 PTPN6 ZNFX1 IL10RA SLC25A6 MEMO1 NUTM2E PIGBOS1 TUBB6 SDHAF2 BEX3 ATG4B TCF4 NAXE PPP2R3C NSUN5 FGL1 MBP ERICH1 SRSF10 FCGRT BLNK BAIAP2 CTSB HNMT PSEN1 MTIF3 RNF216 OAS1 ANAPC11 ZC3HAV1 YWHAE GNGT2 STAB1 SERPINA1 HAUS7 FKBP5 CHURC1 PHIP RBM6 TRAPPC5 DCP2 MRPL51 CEBPZOS NTMT1 FXR1 METTL9 RPL22L1 NELFE PSMA4 SAT1 ILF3 SECISBP2 CADM1 WARS1 DGKZ VIM TCIRG1 RBCK1 ARRB2 TYW1B ATG16L2 RIOK3 N4BP2L1 ANAPC5 ISCU TPM3 NBPF14 FOXP1 LYST FCER1G TLR10 DYRK4 MYO1G ARID4A PLK3 CCDC59 CCNQ OCIAD1 SMAP2 MIER1 PTGES3 FOLR2 EAF2 CREB3L2 CASK HP1BP3 TMEM9B PGS1 VRK2 EIF4G3 FCGR3B DDX50 SMARCC2 BAG3 EPB41L2 PDCD10 PRDX5 WDR81 NKG7 AMBP SARAF RAB4A PON3 TSEN15 EIF3K NFE2L2 AHI1 ADD3 SCYL1 LAMA5 PRMT2IP OSTC CCNT2 TMEM120A SMPDL3A EIF5 NEDD8 PYCARD CTNNB1 SNX6 GGNBP2 ISG20 PLA2G12B SAR1A FGFR1OP2 MTX2 RB1 SLCO2B1 TPGS2 KTN1 COA6 FGR ARID4B PAXX CHD2 HLA-A SRRM1 ZBTB38 PPIE PHF3 SDS USP15 UBL7 PALM2AKAP2 OCIAD2 RALGAPB MTIF2 C5AR2 FCGR2B VMO1 LAIR1 PSMG4 ARHGAP17 CALD1 NDUFB5 UBAP2L STAU2 ZFAND6 SF3B1 NFKBID PSMD10 A1BG ACTG1 OARD1 GSN C1QC CTBP1 LYRM2 SAFB ACSL5 TOM1 FXN HLA-DMB VDAC2 GSAP CARD19 HLA-DQB2 HECTD4 CD72 ATP1B3 RPS14 ZFYVE16 RAB6A IFT20 PSMD13 CBLB PCBP2 EGFL7 PAH DCPS MGAT1 CHP1 CLEC7A TMEM218 CD302 CARD8 MBNL1 ATP5PF GOLIM4 MRPL43 PSME2 F2 LGALS8 SINHCAF BIRC3 PRPF38B ARMH4 SLC8A1 CXCL2 UBL5 CD83 PON2 IL1RN PABPC1 IL1B FLAD1 TMEM134 ACSM2B SEPTIN7 THEMIS2 BRD7 ZNF207 IFI35 CRLF1 OVOL2 NAA20 TRIP12 VAMP8 GNA13 METTL5 MRPS18B TRIP11 SEC31A TMEM70 INPP5D ARPC4-TTLL3 RAB34 AIG1 SLFN11 CEACAM4 UFM1 IRF2BP2 HSCB SPDYE21 MLX CNPY3 ADAP2 APOA2 ZNG1B GOLGA8N AGTRAP N4BP2L2 NPM1 CRBN TANGO2 DGUOK FOXD4L6 COPS2 CD101 GOLGA7 DOCK8 CLASP2 SOD1 EIF4A2 PRKACB DUSP12 LMBR1L NAGK RPL15 XAF1 CFAP410 CLK4 LYVE1 SLC38A1 RNPS1 CNIH4 APOC1 HAUS2 BOLA3 CEP63 ECHDC1 RPLP1 ARID5A OGFRL1 EEF1D HNRNPA2B1 YIF1B TPRKB CEP68 BCAP29 METTL26 TMEM176A STK17B HSPA1B NDUFS3 EPS8 RNH1 AKAP13 ANAPC16 FOS SCAMP3 CANX BOLA2-SMG1P6 CAST ING3 SMCHD1 ITGAE OLR1 ABL2 NR4A2 PLIN2 SRRM2 ARFIP1 UBXN11 NOC2L CDC42SE1 RAD23A YBX3 KYNU KAT6A ACSL3 PDE4B CPSF6 CPVL SLC35E2B ACMSD APEX1 ING4 IFNGR1 GPR183 TXN2 MMP19 ARID5B ATP5F1B SCNM1 PDPR TMEM220 TRAPPC6A FMN1 STING1 HLA-DRB5 TRA2B RPLP0 GNAS RPN2 HERPUD1 RSRP1 TEC C1QB OPN3 TTLL5 ARHGEF3 DPH3 ETNK1 CLIP1 BRK1 PMPCB SRP9 RPS15A IFNGR2 ARHGAP9 MAPK3 MACROH2A1 TIAL1 TANK DDX54 CYP20A1 GPS1 CNOT2 JMJD6 EIF4G2 POLR2G ANKRD37 SUSD6 SUCO TPM1 SNX27 MRPS28 RFXANK CCDC186 NVL ITGA4 TYMP TLR5 ATF2 PLPP1 TG NDUFAF1 DYNLT1 PHC3 ANAPC1 HBEGF C4BPA DNMT1 PTPRJ CHD6 KPNA2 PITPNA FMNL1 NCK1 CALM1 NFIC CHD9 ASL TUT7 KIDINS220 CCND3 TIMCC CD164 VMP1 NOLC1 ATP1A1 PPP1R12A LGALS9 SRGAP1 CCAR1 AKIP1 USP10 SP110 B2M SMCO4 PPIA OSGEP ZFAND2A HLA-DMA EML4 RPL5 SRSF3 NFKBIZ FUBP1 RARA ANXA3 TPT1 DNASE1L3 EMC8 RNF146 MIA3 MASP2 RBM14-RBM4 NDUFV3 SAR1B TPP2 ZNF326 PNISR MYL6B SLC35B1 PPHLN1 FRMD4B UQCRH CD300LF SIGLEC7 LITAF CTSH GAPVD1 TRAPPC3 HAGH NSRP1 SERPINB1 GSTA1 ELF2 PRR14L RABGAP1L APOE RHBDD2 MRPS33 BRMS1 MAX CD4 CLIP4 ALG3 NR4A1 IL16 QDPR DNAJC4 NR2C1 RPL24 HLA-DPA1 YWHAB ZEB2 SCIMP SLC44A1 LGALS3 VTN MTMR3 APMAP NDUFS4 AKR1A1 SLC26A6 RPS3A COX7A2 CDK11A HCLS1 PELI1 KANSL2 SON M6PR EZR TMEM11 MIA2 S100A6 NOTCH2NLA
Column: 41467_2026_77627_MOESM4_ESM.xlsx-figS10-gene_2

Genes (15): POLR2G NONO EWSR1 PARN SNRPC HNRNPA1 LARP4 G3BP2 HNRNPK RBM17 RBM3 U2AF1 EIF2S1 PABPC1 U2AF2
Column: 41467_2026_77627_MOESM4_ESM.xlsx-figS14-RBP

Paper: PMC13649708 (part 2 of 2)
